Gene lists read by software from the paper's tables and supplementary files (Rummagene). Names were converted to human gene symbols, whatever the organism studied; row order is not kept.

Genes (12): OASL, STAT2, OAS2, CD274, STING1, CD276, TLR3, DNMT3A, DICER1, IRF5, IRF6, ERAP1
Column: cd-20-1741_supplementary_table_s1_suppst1.xlsx-p53_ChIP-seq-MCF7
Caption: P53 CHIP-SEQ  Click here for additional data file

Paper: PMC9414294
